Gene lists read by software from the paper's tables and supplementary files (Rummagene). Names were converted to human gene symbols, whatever the organism studied; row order is not kept.

Genes (30): CXCL1, IL15, CCL5, CCL3, KITLG, IL10, HGF, IL5, CCL2, CCL11, IL6, IL18, CCL4, VEGFA, IL17A, CCL27, IL13, IL2, IL9, LIF, TNFSF10, MIF, CXCL9, CXCL12, IL4, CCL7, CXCL10, IL7, IL6R, IL3
Column: EMS152526-supplement-Source_Data_Extended_Data_Figure_6.xlsx-ED-Fig6c-Unnamed_4

Paper: PMC7615267 (part 7 of 7)
